Gene lists read by software from the paper's tables and supplementary files (Rummagene). Names were converted to human gene symbols, whatever the organism studied; row order is not kept.

Genes (7): FABP1, FABP3, FADS1, LIPE, PNPLA2, SCD, SLC27A1
Column: fvets-09-1014313.pdf-1-ACC

Paper: PMC9728587
